Paper: PMC11570572
Gene lists read by software from the paper's tables and supplementary files (Rummagene). Names were converted to human gene symbols, whatever the organism studied; row order is not kept.

Column: 12672_2024_Article_1526.nxml-Table_1-Gene_name
Genes (8): CYP24A1, CAV2, FGR, DLGAP5, ABLIM3, SH3BP5, AK4, CPS1
